Source: Rummagene, which extracts columns of genes from supplementary tables. Genes are given as human symbols even where the study used another organism, and not in the table's order.

Genes (17): APOE, CDKN1C, CXCL14, DEDD2, DUSP2, FLT1, GADD45B, JUNB, JUND, KDR, KISS1R, NAB1, NAB2, PLAU, SIVA1, TIMP1, TIMP3
Column: v1.xml-Table_1-Gene_symbol

Paper: PMC2882226
